Gene lists read by software from the paper's tables and supplementary files (Rummagene). Names were converted to human gene symbols, whatever the organism studied; row order is not kept.

Genes (1886): A2ML1, A4GALT, AAAS, AAMDC, AARS2, AASDH, ABAT, ABCA10, ABCA13, ABCA2, ABCA3, ABCA7, ABCA9, ABCC11, ABCC4, ABCC5, ABCC6, ABCD4, ABHD1, ABHD10, ABHD11, ABHD14A, ABT1, ABTB3, ACACB, ACAD9, ACADS, ACAN, ACAT2, ACIN1, ACO2, ACSF3, ACSL1, ACTL7A, ACTL7B, ACTL8, ACTMAP, ACTRT2, ACVR1, ADA2, ADAM11, ADAM15, ADAM21, ADAMTS13, ADAMTS17, ADAMTS2, ADAMTS4, ADAMTS7, ADAMTS8, ADAMTSL1, ADAMTSL3, ADARB1, ADCY10, ADCY7, ADCY9, ADGRA1, ADGRB1, ADGRD1, ADGRF3, ADGRG1, ADGRG4, ADGRG5, ADGRV1, ADNP2, ADRB2, ADRM1, AEN, AFP, AGAP2, AGFG2, AGMAT, AGXT, AHDC1, AHNAK2, AIF1L, AIP, AIRE, AJAP1, AKAP12, AKAP13, AKAP5, AKAP6, AKNA, AKR1C3, ALDH16A1, ALDH3A1, ALDH3B2, ALDH4A1, ALMS1, ALOX15B, ALS2CL, AMACR, AMH, ANAPC2, ANGEL2, ANK1, ANK2, ANKK1, ANKLE1, ANKLE2, ANKMY1, ANKRD12, ANKRD18B, ANKRD27, ANKRD30B, ANKRD31, ANKRD35, ANKRD6, ANKS1B, ANLN, ANO1, ANO7, ANO8, ANO9, ANXA9, APBB3, APC, APIP, APOBEC1, APOBEC3H, APOL5, AQP7, ARAP1, ARAP3, ARFGAP2, ARFGAP3, ARFRP1, ARHGAP17, ARHGAP23, ARHGAP24, ARHGAP26, ARHGAP31, ARHGAP45, ARHGEF10, ARHGEF10L, ARHGEF11, ARHGEF16, ARHGEF19, ARHGEF37, ARID3A, ARL10, ARL5C, ARMC5, ARPC1B, ARSL, ARVCF, ASAP2, ASB2, ASB6, ASNSD1, ASPRV1, ATF5, ATF7IP, ATF7IP2, ATG2B, ATOSB, ATP10A, ATP12A, ATP13A2, ATP1A4, ATP2A3, ATP2B3, ATP2C2, ATP6V0A2, ATP6V0A4, ATP6V0B, ATP6V1B1, ATP7B, ATP8B2, ATXN1L, AVPR1A, B3GLCT, B3GNT8, B4GALNT4, B4GALT3, BABAM1, BAG3, BANP, BBS2, BBS4, BCAM, BCKDHA, BCL11A, BCL11B, BCL2A1, BCL2L13, BCOR, BCR, BDP1, BEGAIN, BEND5, BEST1, BGN, BHLHE40, BICRA, BIRC5, BLK, BLNK, BLVRB, BOC, BRCA2, BRDT, BST2, BTBD8, BTN1A1, C10orf71, C11orf42, C12orf43, C16orf96, C17orf58, C19orf73, C1QA, C1QC, C1orf159, C20orf96, C21orf58, C2CD2, C3, C3orf18, C4orf33, C4orf50, C5AR1, C5orf47, C8G, C9orf50, CA6, CABLES2, CABYR, CACNA1A, CACNA1D, CACNA1E, CACNA1G, CACNA1H, CACNA1I, CADM3, CALCA, CALML5, CAND2, CAPN10, CAPN14, CAPN15, CARD10, CARD9, CARS2, CASP10, CASQ2, CATIP, CATSPER1, CBR3, CCDC106, CCDC110, CCDC136, CCDC137, CCDC154, CCDC170, CCDC18, CCDC183, CCDC30, CCDC33, CCDC40, CCDC51, CCDC6, CCDC63, CCDC66, CCDC88B, CCDC88C, CCDC9, CCKAR, CCM2, CCNT2, CCP110, CCT5, CCT6B, CD151, CD2, CD300E, CD300LG, CD33, CD6, CD82, CD8B, CD93, CDC27, CDC42BPG, CDCP2, CDH15, CDH23, CDH24, CDH3, CDH4, CDHR1, CDHR2, CDHR4, CDK12, CDK18, CDK5RAP1, CDT1, CEACAM18, CELA3A, CELF4, CELSR1, CELSR2, CEMIP, CENPF, CEP126, CEP128, CEP250, CEP290, CEP295, CEP350, CEP55, CEP85, CERCAM, CERS3, CFAP157, CFAP46, CFAP69, CFHR3, CFHR5, CFTR, CGNL1, CHAF1A, CHCHD10, CHD1, CHDH, CHERP, CHGA, CHGB, CHID1, CHRNB1, CHTF18, CIBAR2, CIDEA, CIITA, CILP2, CIMIP6, CINP, CIROZ, CITED1, CKAP2, CLCN7, CLEC1A, CLEC3B, CLEC4A, CLIP1, CLMP, CLPTM1, CNNM1, CNNM2, CNOT6, CNR2, CNTLN, CNTRL, CNTROB, COASY, COG6, COL15A1, COL17A1, COL18A1, COL20A1, COL26A1, COL27A1, COL2A1, COL4A2, COL5A3, COL6A2, COL6A3, COL6A5, COL9A3, COMT, COPS7A, CPA1, CPA4, CPAMD8, CPNE5, CPOX, CPPED1, CPSF4, CPSF7, CPXM2, CRACD, CRB2, CRISPLD2, CRNKL1, CRTAM, CRYBB3, CRYBG3, CRYGD, CSF1, CSPG4, CSRNP1, CST2, CSTPP1, CTC1, CTSB, CTSH, CTU2, CUEDC1, CUX1, CUX2, CWH43, CXCL16, CXXC1, CXorf58, CYBC1, CYBRD1, CYP20A1, CYP2A6, CYP2D6, CYP2D7, CYP2J2, CYSLTR1, CYTH3, DAAM1, DACT2, DAW1, DCANP1, DCHS2, DCPS, DCSTAMP, DDI1, DDX51, DDX60L, DEF6, DENND1C, DENND2B, DENND4C, DEPDC5, DEUP1, DGCR6, DGCR6L, DGLUCY, DHCR7, DHX37, DIDO1, DIP2C, DLC1, DMGDH, DMRTB1, DNAH11, DNAH12, DNAH14, DNAH17, DNAH3, DNAI2, DNAI7, DNAJA1, DNAJB5, DNAJC11, DNHD1, DOC2B, DOCK1, DOCK5, DOK3, DOP1B, DPYSL4, DRC1, DRC2, DRC4, DRC7, DSEL, DSG4, DSP, DSPP, DST, DTL, DUS1L, DUSP5, DYDC2, DYNC2H1, DYNC2I1, DYNC2I2, EBF2, EBLN2, ECE2, ECHDC3, EDA2R, EDAR, EDDM3A, EEF1D, EEF2KMT, EFCC1, EFEMP2, EFR3B, EHBP1L1, EIF1AX, EIF3G, EIF4G1, EIF5B, ELF3, ELFN2, ELSPBP1, EMILIN2, EN2, ENOSF1, ENPP3, ENPP7, ENTR1, ENTREP2, EP400, EPB41L1, EPHA1, EPHA2, EPHB2, EPHB4, EPPK1, EPX, ERCC5, ERI2, ERN1, ETAA1, ETFB, ETNK2, EVC, EVC2, EVI5L, EVPL, EXD1, EXD3, EXO1, EXOC3, EXOC3L1, EXOC4, EXOSC2, F10, F2, FAAP100, FAAP24, FAM131C, FAM13B, FAM149A, FAM151A, FAM161B, FAM167A, FAM170B, FAM180B, FAM181A, FAM186B, FAM187B, FAM193B, FANCE, FANCI, FANK1, FARP2, FASN, FASTKD5, FAT3, FAT4, FBLN2, FBN3, FBRSL1, FBXO16, FCGBP, FCHSD1, FCMR, FCRLA, FDX2, FERMT1, FES, FETUB, FGF18, FGF21, FGFBP2, FGFR3, FHAD1, FHIP1B, FIP1L1, FKTN, FLRT1, FNDC1, FNDC11, FNDC8, FOSL2, FOXA1, FOXB1, FOXD4, FREM3, FRMD1, FRRS1, FRS2, FSD1, FSIP2, FUT3, GAB4, GABRD, GAK, GAL3ST3, GALNT18, GALNT8, GALR1, GAREM2, GARIN4, GARIN5B, GARRE1, GASK1A, GATA2, GATA5, GATD1, GATD3, GBF1, GCDH, GCN1, GDF15, GDPD5, GEMIN4, GEMIN5, GFER, GFM1, GGA2, GGCT, GHSR, GIGYF1, GIMAP2, GIMAP6, GIPR, GJA3, GJA4, GJB7, GJD2, GLB1, GLI1, GLI2, GLRA2, GLYR1, GMEB2, GMPPA, GNG11, GNG8, GNLY, GOLGA4, GOLGA5, GOSR2, GOT2, GP1BA, GP6, GPATCH1, GPATCH2L, GPC1, GPER1, GPR101, GPR108, GPR142, GPR148, GPR162, GPR19, GPR85, GPRIN2, GPS1, GREB1, GRIK4, GRIN3B, GRK4, GRM6, GRM7, GSAP, GSDMA, GSE1, GSTZ1, GTPBP3, GUCA1B, GUCY1A1, GUCY2D, GYG2, GZMA, H6PD, HABP2, HACL2, HAGH, HAP1, HAPLN3, HAS3, HASPIN, HCFC1, HCN4, HDAC10, HEATR1, HEG1, HELB, HHIPL2, HIBCH, HIC2, HIF3A, HINFP, HIP1R, HIVEP3, HK1, HK3, HLA-DQB1, HMBS, HMGCL, HMGN4, HMMR, HNF1A, HNRNPM, HOXA7, HOXA9, HOXB3, HOXC10, HOXC4, HOXD12, HS3ST6, HSBP1L1, HSP90AB1, HSPB7, HSPG2, HTR1A, IBSP, IBTK, ICAM1, ICE1, IDI2, IFIT2, IFNK, IFNL2, IFT74, IGDCC4, IGFBP2, IGFN1, IGHMBP2, IGSF1, IGSF10, IGSF5, IGSF9B, IKBKE, IL16, IL17RE, IL1RN, IL33R, IL4R, INF2, ING1, INPP4A, INPP5A, INPP5E, INPP5J, INS-IGF2, INSL4, INTS1, INTS6L, INTS9, INVS, IPO7, IQCN, IQGAP2, IQGAP3, IRAG1, IRAK1, IRAK2, IRF2BP1, IRX1, ISG20, ISM2, ITGA11, ITGA4, ITGA9, ITGB2, ITPR3, ITPRID1, ITPRIPL1, IYD, IZUMO2, JARID2, JMJD7-PLA2G4B, KANK1, KANK4, KATNAL2, KATNB1, KATNIP, KCNE4, KCNF1, KCNG1, KCNG4, KCNJ12, KCNJ2, KCNK15, KCNK6, KCNN3, KCNV2, KCTD20, KDELR2, KDM2B, KDM4B, KDM4C, KDM5B, KEAP1, KHDC3L, KHDRBS2, KHK, KIAA0586, KIAA1328, KIAA1614, KIAA1755, KIF17, KIF19, KIF1A, KIF20B, KIF22, KIF25, KIF26A, KIF2B, KIF2C, KIF7, KIFBP, KIRREL3, KLF16, KLHDC7A, KLHL17, KLHL25, KLHL33, KLHL40, KLHL7, KLK10, KLK14, KLK4, KLK7, KLK9, KNL1, KRABD3, KRI1, KRT2, KRT32, KRT35, KRT36, KRT37, KRT38, KRT5, KRT71, KRT77, KRT84, KRTAP1-4, KRTAP24-1, KRTAP5-10, KRTAP5-4, KSR1, KXD1, KY, KYNU, L1TD1, L3MBTL3, LAD1, LAMA2, LAMA3, LAMA5, LAMC3, LARGE1, LARP6, LASP1, LBX2, LCN12, LCN15, LDLR, LDLRAP1, LGI2, LGMN, LGR6, LHB, LIAT1, LILRA4, LIMK2, LINS1, LITAF, LMAN1L, LMBR1, LMF1, LMNTD2, LMO7, LMTK1, LMX1B, LONP1, LOXL2, LRFN2, LRIT2, LRP1, LRP2, LRP3, LRP8, LRR1, LRRC27, LRRC46, LRRC56, LRRC8E, LRRIQ1, LRRIQ4, LRRK1, LRRN1, LRRN2, LRRN4, LRTM3, LSG1, LSM3, LSR, LTBP4, LTF, LTK, LXN, LY6D, LY96, LYNX1, LYPD2, LYPD5, MAB21L4, MACF1, MAD2L1BP, MAF1, MAG, MAGEA10, MAGEA11, MAGEA4, MAGEB18, MAGEC3, MAMDC4, MAML3, MAN1A1, MAN2B2, MAP10, MAP1B, MAP1LC3B2, MAP2K2, MAP3K19, MAP3K4, MAPK11, MAPK13, MAPK15, MAPKBP1, MARCHF2, MARCHF4, MARCHF7, MAST3, MAT1A, MBD3L1, MBL2, MBOAT1, MBTPS1, MC1R, MCC, MCM3AP, MCM7, MCMBP, MCOLN2, MCRS1, MDGA1, MDN1, MED12, MED16, MEFV, MEGF11, MELK, MEN1, MEP1A, METTL22, METTL4, MGAM, MGAT1, MGAT5B, MGME1, MIA2, MIA3, MIB2, MICAL2, MIDEAS, MINAR1, MINDY1, MINK1, MLKL, MLST8, MMP14, MMP19, MMP27, MMP9, MMS19, MOCOS, MOCS3, MON1A, MPHOSPH10, MPHOSPH8, MPP3, MPPE1, MPPED1, MPRIP, MRC2, MRGPRX2, MROH6, MROH7, MRPL23, MRPL28, MRPL9, MRPS10, MRPS9, MS4A14, MSANTD3, MST1, MST1R, MTCL1, MTG2, MTMR11, MTMR4, MTR, MTRF1L, MTRR, MUC16, MUC2, MUC20, MUC4, MUC5B, MYBPC2, MYH13, MYH14, MYH3, MYH7, MYH7B, MYH9, MYLK2, MYO18B, MYO1C, MYO5B, MYOM2, MYOM3, MYOZ3, MYPN, MYRF, MYT1L, NAA60, NACAD, NADK, NAGA, NAGPA, NARF, NAT2, NAV2, NAV3, NAXE, NBEAL2, NCAPD2, NCOR2, NCR1, NDC80, NEB, NECTIN1, NEFM, NEO1, NFATC1, NFKB2, NHERF4, NIBAN2, NID2, NIPAL4, NIPBL, NISCH, NKAIN4, NKTR, NLGN1, NLRC4, NLRC5, NLRP13, NLRP2, NLRP3, NLRP4, NLRP5, NLRP6, NLRP7, NLRP9, NLRX1, NMT1, NOC2L, NOD1, NOD2, NOLC1, NOP14, NOP53, NOP56, NOS2, NPC1, NPHS1, NPHS2, NPSR1, NPTX1, NPY, NQO2, NR1I2, NRK, NRP2, NSD1, NSUN4, NUAK2, NUB1, NUDCD3, NUDT12, NUDT16, NUP155, NUP210, NUP214, NWD1, NYAP1, OAF, OAS1, OASL, OBSCN, OBSL1, OCA2, ODF1, ODF2, ODF4, OGDH, OGFOD2, OLFM1, OLFM2, OPTN, OR10A6, OR10AG1, OR10G3, OR10S1, OR10X1, OR11L1, OR13G1, OR13H1, OR1B1, OR1I1, OR1L8, OR1N1, OR2AE1, OR2B11, OR2C1, OR2D2, OR2K2, OR2Y1, OR4C11, OR4C16, OR4K1, OR4K2, OR51B2, OR51B5, OR51F1, OR51I1, OR51V1, OR52B4, OR52E2, OR52R1, OR56A4, OR5AS1, OR5B17, OR5B2, OR5B3, OR5F1, OR5H14, OR5I1, OR5M10, OR5T1, OR5W2, OR6C70, OR6K6, OR6N1, OR6S1, OR6Y1, OR7A17, OR7G1, OR7G3, OR8B4, OR8D1, OR8U3, OSBPL11, OSCAR, OTOGL, OTOP1, OTOP3, OTUD6B, OVGP1, OXA1L, OXER1, OXTR, P2RY13, P2RY2, P2RY4, PADI4, PAG1, PAIP2B, PALD1, PALMD, PAPLN, PAQR6, PAQR9, PARP10, PARP4, PARVG, PASD1, PATL2, PATZ1, PAX2, PAXIP1, PCARE, PCBP3, PCDH12, PCDHB5, PCDHB8, PCDHGA1, PCDHGA8, PCDHGC3, PCK2, PCNT, PCNX1, PCSK6, PCSK7, PCSK9, PDE2A, PDE6A, PDE6C, PDE9A, PDGFA, PDHA1, PDIA2, PDK2, PDLIM4, PDLIM7, PDZD2, PEAR1, PELO, PER1, PEX10, PFAS, PFKP, PGAM5, PGBD3, PGLYRP2, PGM5, PHACTR4, PHB2, PHC1, PHETA2, PHRF1, PHTF2, PHYHIP, PI4KB, PIEZO1, PIEZO2, PIGC, PIGF, PIGR, PIH1D1, PIK3CG, PIK3R2, PILRB, PIM3, PIP4K2B, PKD1, PKD1L2, PKMYT1, PKNOX1, PLA2G4A, PLA2G4D, PLAGL1, PLCB3, PLCD3, PLEC, PLEKHG2, PLEKHG6, PLEKHH1, PLIN1, PLIN4, PLOD2, PLPP4, PLSCR3, PLXNA1, PLXNB1, PLXNB2, PLXNB3, PLXND1, PNLIPRP3, PNPLA7, PODN, POLD1, POLE, POLQ, POLR2E, POLR3B, POLRMT, POR, PPAN-P2RY11, PPFIA3, PPFIA4, PPL, PPP1R14B, PPP1R21, PPP1R36, PPP1R3A, PPP5C, PPP6R2, PPRC1, PRAME, PRDM8, PRF1, PRG2, PRICKLE2, PRICKLE4, PRKCB, PRKCG, PRMT2IP, PROC, PRODH, PROKR2, PROZ, PRPF19, PRPF8, PRPH2, PRR23A, PRR5L, PRRC2B, PRSS38, PRSS57, PRUNE2, PRX, PSAPL1, PSCA, PSEN2, PSMA4, PSMC6, PSMD5, PSMD8, PSPH, PTCH2, PTGDS, PTGES2, PTH2R, PTK2B, PTPN12, PTPN21, PTPN23, PTPRF, PTPRN2, PTPRS, PTPRU, PTX4, PUDP, PWWP2B, PXYLP1, PYROXD1, PYY, QSOX1, R3HCC1, R3HCC1L, RAB11FIP3, RAB36, RABEP1, RABL6, RAD21L1, RAD50, RAI1, RAMP1, RAPGEF1, RAPGEF3, RASGRF2, RASGRP2, RASL12, RASSF7, RAVER1, RBBP6, RBM19, RBM20, RBM27, RBM28, RBM34, RBM47, RBMS2, RBMXL2, RBMXL3, RCBTB1, REM1, RERE, RESF1, RFX5, RFX8, RGL3, RGMA, RGS3, RHPN2, RIBC2, RIC8A, RIF1, RIPK4, RIT1, RNASET2, RNF123, RNF213, RNF40, RNH1, ROR1, ROR2, RP1L1, RPGRIP1, RPH3AL, RPP38, RPS16, RPS2, RPS20, RPS26, RPS5, RPS6, RPS6KA2, RPS6KC1, RPTOR, RRAS, RRM1, RRP7A, RTL5, RTP1, RTP2, RTP4, RUSC2, RYR1, RYR3, S100Z, SACK1H, SALL2, SAMD15, SARDH, SARM1, SART1, SAXO5, SBK2, SBNO2, SBSPON, SCAP, SCARF1, SCN10A, SCN5A, SCRIB, SCRN2, SDC4, SDCCAG8, SDHA, SDK2, SDR39U1, SEC14L1, SEC14L4, SEC14L5, SEC16A, SEMA4B, SEMA6C, SEMA7A, SERPINA4, SERPINA7, SERPINB2, SERPINB7, SERPINF1, SETD1B, SETDB2, SF3B2, SFI1, SFRP2, SFXN4, SGO2, SH2B1, SH2D2A, SH2D3C, SH2D7, SH3BP2, SH3BP4, SH3RF2, SH3TC1, SH3TC2, SHD, SHISAL1, SHMT1, SHROOM3, SIGIRR, SIGLEC11, SIGLEC16, SIM2, SIRT7, SIX5, SIX6, SKIL, SLC12A5, SLC12A8, SLC13A3, SLC13A4, SLC15A3, SLC15A4, SLC16A13, SLC16A3, SLC18A3, SLC1A7, SLC22A12, SLC22A16, SLC22A7, SLC24A4, SLC25A10, SLC25A19, SLC25A5, SLC27A2, SLC27A4, SLC28A1, SLC2A14, SLC30A9, SLC34A1, SLC35C1, SLC35G2, SLC38A12, SLC38A2, SLC39A12, SLC39A13, SLC41A3, SLC45A4, SLC46A2, SLC4A3, SLC52A1, SLC52A3, SLC5A11, SLC5A6, SLC67A2, SLC7A10, SLC7A3, SLC7A7, SLC9A4, SLCO1C1, SLCO2A1, SLCO2B1, SLCO4A1, SLF2, SLFNL1, SLIT3, SLK, SLX9, SMARCA5, SMC3, SMC4, SMG6, SMG8, SMIM29, SMOX, SMTN, SMTNL2, SNAI3, SNAPC4, SNED1, SNN, SNX8, SOCS6, SOHLH1, SOX21, SOX9, SP2, SPAG1, SPANXN1, SPATA13, SPATA2, SPATC1, SPECC1, SPECC1L, SPEG, SPG7, SPRYD4, SPTA1, SPTAN1, SPTB, SPTBN4, SPTBN5, SQSTM1, SRA1, SRRM2, SRRT, SSC5D, ST14, ST6GAL2, ST8SIA4, STAB1, STAB2, STARD13, STK17A, STK31, STK33, STXBP2, SULT2B1, SUMF1, SUN1, SUPT5H, SUPT6H, SVEP1, SWAP70, SYK, SYNE2, SYNE3, SYNE4, SYNGR4, SYNJ2, SYNM, SYT11, SYT15, SYT3, SYT8, SYTL1, SYTL3, TACC2, TACC3, TAF1C, TAF3, TAF4B, TAGLN, TAL1, TAMM41, TANC1, TAS1R1, TASL, TASOR2, TBC1D16, TBC1D25, TBC1D8, TBCD, TBL3, TBX4, TCAP, TCF20, TCF25, TECR, TECTA, TEDC1, TELO2, TES, TET1, TEX55, TFB1M, TFEB, TFIP11, TGFBR3, TGFBRAP1, TGM5, TGM6, TGS1, TH, THAP10, THEMIS2, THRAP3, THUMPD3, TIAM2, TIMELESS, TIRAP, TJP2, TJP3, TLDC2, TLE4, TLN2, TMA16, TMC3, TMC4, TMC6, TMCC2, TMCO4, TMED4, TMEM108, TMEM132A, TMEM143, TMEM177, TMEM184A, TMEM198, TMEM25, TMEM270, TMEM35B, TMEM44, TMEM51, TMEM9, TMPRSS13, TMPRSS3, TMPRSS5, TMPRSS6, TMPRSS9, TMUB2, TNFRSF13B, TNFRSF19, TNFRSF1A, TNFRSF1B, TNFSF12, TNFSF14, TNFSF15, TNIP2, TNK1, TNKS, TNN, TOB1, TOGARAM2, TONSL, TOP1MT, TOPAZ1, TP53BP1, TP73, TPD52L3, TPO, TPPP, TPSG1, TPST2, TRAFD1, TRAP1, TRAPPC9, TRDN, TRH, TRIM17, TRIM22, TRIM3, TRIM34, TRIM51, TRIM56, TRIM66, TRIM69, TRIO, TRIOBP, TRIT1, TRMO, TRMT61A, TRPC6, TRPM5, TRRAP, TSC2, TSC22D1, TSEN15, TSHZ1, TSKU, TSPAN32, TSSC4, TTC16, TTC39A, TTF2, TTI2, TTLL3, TTLL4, TTLL8, TTLL9, TTN, TTYH2, TUBGCP6, TULP2, TUSC1, TXNDC2, TXNRD2, TYK2, TYW2, UBASH3A, UBQLN3, UBR4, UBR7, UBXN6, UCMA, UCP2, UFSP1, UHRF1, ULK1, ULK3, ULK4, UMODL1, UNC13A, UNC13D, UPK3A, URB1, URGCP, USE1, USH1G, USO1, USP10, USP17L2, USP2, USP20, USP26, USP33, USP44, USP45, USP53, VASH2, VCAN, VEZT, VMA12, VNN1, VPS18, VPS50, VPS53, VPS9D1, VWA3B, VWA5B1, VWF, WDFY4, WDR1, WDR13, WDR25, WDR38, WDR43, WDR62, WDR73, WDR87, WDR91, WDR93, WHRN, WNK1, WRAP73, WWC1, WWP2, XIRP1, XIRP2, XKR9, XPC, XRCC1, XRCC6, YEATS4, YIF1B, ZAN, ZBED4, ZBTB40, ZBTB49, ZBTB7B, ZC3H15, ZC3H3, ZCCHC14, ZEB1, ZFAND5, ZFHX3, ZFP36, ZFP41, ZFP62, ZFP91, ZFPM1, ZFTRAF1, ZFYVE16, ZFYVE26, ZFYVE28, ZMYM1, ZMYM5, ZNF10, ZNF107, ZNF141, ZNF142, ZNF177, ZNF181, ZNF185, ZNF214, ZNF215, ZNF227, ZNF280A, ZNF283, ZNF302, ZNF319, ZNF324, ZNF358, ZNF382, ZNF384, ZNF407, ZNF41, ZNF423, ZNF454, ZNF467, ZNF469, ZNF480, ZNF497, ZNF507, ZNF530, ZNF532, ZNF534, ZNF536, ZNF543, ZNF567, ZNF568, ZNF57, ZNF579, ZNF597, ZNF598, ZNF606, ZNF607, ZNF608, ZNF623, ZNF639, ZNF667, ZNF668, ZNF671, ZNF681, ZNF687, ZNF697, ZNF7, ZNF713, ZNF716, ZNF737, ZNF74, ZNF774, ZNF778, ZNF804A, ZNF831, ZNF835, ZNF860, ZNF862, ZNF880, ZNHIT2, ZNRF4, ZSCAN5C, ZZEF1
Column: pone.0101412.s007.xls-Frontal_Cortex-Unnamed_3
Caption: at a depth of 20 reads per SNV (all these SNVs are supplied in **file S1**)  Tables containing all tissue-specific SNVs from individual C.(XLS)  Click here for additional data file

Paper: PMC4077829 (part 1 of 15)
